Paper: PMC8637451
Source: Rummagene, which extracts columns of genes from supplementary tables. Genes are given as human symbols even where the study used another organism, and not in the table's order.

Column: fvets-08-782872.nxml--Unnamed_0
Caption: and quantitative PCR were performed as previously reported (8). Primer sequences are compiled in **Table 1**  Primers for RT qPCR AnalysisGene targetRPS9IL-6STAT3RORCIL-17AIL-8BAC5 (CATHL2)DEFB1MUC5ACIFNγMMP9TIMP-1
Genes (9): TIMP1, RPS9, IL17A, RORC, MUC5AC, IL6, MMP9, STAT3, DEFB1
